Paper: PMC11790075
Source: Rummagene, which extracts columns of genes from supplementary tables. Genes are given as human symbols even where the study used another organism, and not in the table's order.

Column: 1678-9946-rimtsp-67-S1678-9946202567004.nxml-Table_2-Unnamed_0; 1678-9946-rimtsp-67-S1678-9946202567004.nxml-Table_3-Unnamed_0
Genes (8): IL27 IL10 TBX21 TIMP3 IL22 IL4 IL17A MMP2
